Gene lists read by software from the paper's tables and supplementary files (Rummagene). Names were converted to human gene symbols, whatever the organism studied; row order is not kept.

Genes (18): CREBBP, DPF2, SIRT1, TAF1, KAT6A, HDAC8, MLLT3, YEATS2, SIRT3, KAT5, HDAC1, KAT2B, HDAC3, HDAC2, EP300, SIRT2, KAT2A, KAT8
Column: 4444869.f1.docx-2-Official_gene_symbol
Caption: Supplementary Table S1: clinicopathologic characteristics of HNSCC patients in TCGA cohort. Supplementary Table S2: clinicopathologic characteristics of HNSCC patients in the GEO cohort. Supplementary Table S3: gene symbols of lysine crotonylation regulators. Supplementary Figure 1: expression of lysine crotonylation regulators in HNSCC with different clinicopathological features. Expression levels of 18 lysine crotonylation regulators in HNSCC with (A) different T stage groups, (B) with or without lymph node metastasis, and (C) different histologic grades. ∗p < 0.05, ∗∗p < 0.01, and ∗∗∗p < 0.001. Supplementary Figure 2: construction of prognostic signatures based on the crotonylation regulators in TCGA-HNSCC. (A) Univariate Cox regression of lysine crotonylation regulators on the prognosis of HNSCC patients in TCGA dataset. (B) The coefficient profile was plotted against the log (lambda) sequence. Selection of the optimal parameter (lambda) in the LASSO model for HNSCC. (C) LASSO coefficient profiles of the 18 crotonylation regulators in HNSCC  Click here for additional data file

Paper: PMC9940974
